Paper: PMC3877422
Gene lists read by software from the paper's tables and supplementary files (Rummagene). Names were converted to human gene symbols, whatever the organism studied; row order is not kept.

Column: bcj201365a.nxml--Gene
Caption: patients had 11 high-confidence non-synonymous mutation calls with somatic P-values below 0.01 (see Supplementary **Table 2**)  Somatic mutations identified by exome sequencing and validated by capillary sequencingPTPRTLINGO2BCL11bZC3HAV1TGS1RAD21SLIT2NRP1
Genes (7): LINGO2, NRP1, PTPRT, RAD21, SLIT2, TGS1, ZC3HAV1
